Paper: PMC9921311
Gene lists read by software from the paper's tables and supplementary files (Rummagene). Names were converted to human gene symbols, whatever the organism studied; row order is not kept.

Column: 12890_2023_Article_2350.nxml--Gene
Caption: Tsvetkov P et al. [1**2**]  Summary of 13 recognized cuprotosis-related genesFDX1LIPT1LIASDLDDBTGCSHDLSTDLATPDHA1PDHBSLC31A1ATP7AATP7B
Genes (13): FDX1, PDHA1, DLST, DBT, DLD, LIPT1, GCSH, DLAT, LIAS, ATP7A, SLC31A1, ATP7B, PDHB
